Paper: PMC11006663 (part 2 of 2)
Source: Rummagene, which extracts columns of genes from supplementary tables. Genes are given as human symbols even where the study used another organism, and not in the table's order.

Column: 42003_2024_6143_MOESM5_ESM.xlsx-IBM-genes
Genes (1315): AACS, AAK1, AAMDC, ABCA6, ABCB4, ABCC2, ABHD12, ABHD18, ABHD2, ABLIM1, ACACB, ACADM, ACADSB, ACAT1, ACE, ACHE, ACLY, ACO2, ACOT11, ACTA1, ACTN2, ACTN3, ADAM10, ADAM19, ADAM23, ADAMTS15, ADAMTS5, ADAMTSL2, ADAMTSL4, ADAMTSL5, ADAP2, ADCY1, ADCY2, ADCY3, ADGRL1, ADH1B, ADHFE1, ADORA1, ADPGK, ADSS1, AEN, AGAP2, AGL, AGMAT, AGPAT2, AGTR1, AHNAK, AHNAK2, AHR, AIF1, AIFM2, AIG1, AKNA, AKR1B1, AKR1C1, AKR1C2, AKR1C3, AKT3, AKTIP, ALDH16A1, ALDH1A1, ALDH1A2, ALDH5A1, ALDOA, ALDOC, ALKBH5, ALKBH7, ALPK1, ALPK2, AMPD1, AMPD2, ANAPC16, ANGPT1, ANK1, ANKH, ANKMY2, ANKRD33B, ANKRD39, ANKRD9, ANO5, ANP32B, ANPEP, ANTXR2, ANXA2, ANXA3, ANXA4, AOPEP, AOX1, AP1G2, AP5B1, AP5Z1, APBA1, APCDD1, APLNR, APMAP, APOBEC2, APOL2, APOL3, ARB2A, ARHGAP1, ARHGAP20, ARHGAP30, ARHGAP4, ARHGAP45, ARHGAP9, ARHGDIA, ARHGEF1, ARHGEF28, ARHGEF4, ARHGEF6, ARID5B, ARPC5, ARRB2, ASB14, ASB15, ASB16, ASB2, ASPA, ATAD2, ATL3, ATOSB, ATOX1, ATP1A1, ATP1A2, ATP1B4, ATP2A1, ATP2A2, ATP2B2, ATP5F1A, ATP5F1B, ATP5F1D, ATP5MC1, ATP5MC2, ATP5MC3, ATP5ME, ATP5PD, ATP5PO, ATP8A1, ATP8B2, ATPAF1, ATXN7L2, AURKA, AVIL, B3GALNT2, BAIAP2, BARD1, BASP1, BAZ1A, BCAT1, BCKDK, BCL2L1, BCR, BHLHE40, BHLHE41, BICD1, BID, BIN2, BIN3, BMP1, BNIP3L, BPHL, BRMS1, BTBD6, BTG1, BTG2, BZW2, C10orf71, C14orf39, C15orf61, C1QA, C1QB, C1QC, C1QTNF1, C1R, C1S, C1orf198, C2CD2, C3, C3orf18, CA3, CAB39L, CABLES1, CACNA1S, CACNA2D1, CACNA2D3, CADM2, CADPS2, CALHM2, CALML6, CAMK2A, CAMK2B, CAMK2G, CAP1, CAPN3, CARD6, CARMIL1, CARNS1, CARS2, CASP3, CASP4, CASP9, CASQ1, CAV3, CAVIN4, CBFA2T3, CBL, CBLB, CBX6, CCDC137, CCDC141, CCDC3, CCDC69, CCND3, CD14, CD151, CD163, CD302, CD37, CD40, CD63, CD84, CDC25B, CDC42EP4, CDC42SE2, CDH13, CDK9, CDNF, CECR2, CELF2, CELSR2, CEP164, CEP170B, CEP85, CES3, CFAP46, CFAP58, CFH, CFL2, CHCHD10, CHDH, CHFR, CHPF, CHPF2, CHRNA1, CHST11, CIITA, CIROZ, CISD1, CITED4, CKM, CKMT2, CLASP2, CLCN1, CLIC5, CLMP, CLPTM1L, CLSTN3, CLYBL, CMBL, CNDP2, CNKSR1, CNNM4, CNOT12, CNOT8, CNPY3, COL11A2, COL15A1, COL4A3, COL4A4, COL4A5, COL4A6, COLGALT1, COLGALT2, COQ10A, COQ6, COQ7, CORO1B, CORO7, COTL1, COX5A, COX5B, COX6B1, COX7A1, COX7B, COX8A, COXFA4, COXFA4L2, CPAMD8, CPEB3, CPM, CPNE2, CPT1A, CRAT, CREB5, CRY2, CS, CSF1, CSF1R, CSF2RB, CSF3R, CSK, CSPG4, CSRP2, CSRP3, CST3, CTDNEP1, CTDP1, CTNNA3, CTNNBIP1, CTSB, CTSD, CTSK, CTSS, CYB5A, CYB5R5, CYBB, CYBC1, CYBRD1, CYC1, CYCS, CYLD, CYP4B1, CYP4X1, CYTH4, D2HGDH, DAB2, DAPK2, DBNL, DBP, DCLRE1C, DCUN1D2, DCUN1D3, DDIT4L, DDX39A, DENND1B, DENND2C, DENND3, DEPP1, DET1, DGKA, DGLUCY, DHCR24, DHDDS, DHRS7C, DIS3L, DIXDC1, DLAT, DLD, DNAJA4, DNAJB11, DNAJC1, DNASE1L1, DNMT1, DNMT3A, DOCK11, DOCK2, DOCK8, DOK5, DOP1B, DPF3, DPY19L1, DRAM1, DSC2, DTNA, DTX3L, DUSP10, DUSP26, DUSP28, DUSP3, DUSP8, DYNC2H1, DYNC2I2, DYRK1B, DYRK2, DZIP3, EBF1, ECE1, ECH1, ECHDC2, ECI1, ECI2, EDEM1, EDNRB, EEF1A1, EFHD2, EFR3B, EGLN2, EIF4EBP1, ELMO1, ELMOD3, EMC10, EMILIN2, EML1, EML3, EN1, ENC1, ENO3, ENPP2, ENTPD1, ENTPD5, ENTREP1, EPDR1, EPHX1, ERAP1, ERICH1, ERLIN1, ERRFI1, ESR1, ESRRG, ETFDH, EVC2, EXOC6, EXTL1, EYA1, EZR, F13A1, FAAH, FABP4, FADS1, FADS2, FADS3, FAM149A, FAM78A, FASN, FASTK, FBP2, FBXL14, FBXL22, FBXO3, FBXO40, FBXW7, FERMT3, FGD2, FGD3, FGF7, FH, FHL1, FHL2, FHOD1, FHOD3, FIBIN, FILIP1L, FITM1, FKBP3, FKBP5, FLRT2, FNDC3B, FNDC5, FOXO1, FRAS1, FREM2, FSD2, FTL, FXR1, FYB1, FYCO1, FYN, FZD4, G0S2, GALNT10, GALNT15, GAPDH, GAREM2, GAS2, GATB, GBP2, GDPD5, GFRA1, GGT5, GIMAP1, GLRX, GLRX5, GLUL, GMIP, GNA12, GNAO1, GNAQ, GNG7, GNS, GOT1, GOT2, GPD1L, GPI, GPR146, GPR157, GPRASP2, GPT, GPT2, GPX3, GREB1L, GRIP2, GRK3, GRN, GRSF1, GSTM2, GTF2E2, GUF1, GYS1, GZF1, H2BC12, HACD2, HADH, HCFC1R1, HCLS1, HDAC9, HEATR1, HERC1, HEXB, HHATL, HIBADH, HIBCH, HIC1, HIF3A, HINT3, HK2, HLA-A, HLA-C, HLA-DMB, HLA-DOA, HLA-DRA, HLA-F, HLTF, HM13, HMCN2, HNMT, HOMER2, HOXA10, HOXA3, HPS1, HSD17B11, HSDL2, HSF4, HSPA1A, HSPA2, HSPB6, HYAL1, HYOU1, IBTK, IDH2, IDH3B, IDI2, IFI16, IFIT1, IFT57, IGF1, IGFBP3, IGSF3, IKZF1, IL10RA, IL11RA, IL15RA, IL16, IL17D, IL17RA, IMPDH1, INCA1, INSIG1, IQGAP1, IQGAP2, IRAK3, IRAK4, IRS1, ITGA11, ITGA3, ITGA5, ITGAM, ITGB1BP2, ITGB2, ITGB5, ITGB6, ITPK1, ITPKC, ITPRIPL2, IVD, JAK2, JPH1, JPH2, JUNB, KALRN, KANK2, KATNIP, KBTBD12, KCNA5, KCNA7, KCND3, KCNJ12, KCNQ5, KCNS3, KCNT1, KDELR2, KIF2A, KIF3B, KLF10, KLF5, KLHDC3, KLHL13, KLHL23, KLHL29, KLHL31, KLHL33, KLHL38, L2HGDH, LACC1, LAIR1, LAMA3, LAMB1, LAMB3, LAPTM4B, LAPTM5, LARP4B, LCP1, LDAF1, LDB3, LDHD, LDLRAD3, LGALSL, LGMN, LIAS, LIFR, LIMCH1, LIPE, LMAN2, LMCD1, LMNA, LMOD1, LMOD2, LMOD3, LONRF2, LPAR1, LPIN2, LRP10, LRRC20, LRRC38, LRRC39, LRRC8A, LSP1, LTBP4, LTBR, LYN, LYRM7, LYST, LYVE1, LYZ, MACROD1, MAML2, MAMSTR, MAN1A1, MAN2B1, MAN2B2, MANEA, MAOA, MAOB, MAP1B, MAP3K6, MAPDA, MAPK7, MASP1, MB, MBNL3, MBOAT2, MBP, MCEE, MCF2L2, MCM2, MDFIC, MDH1, MDH2, MED14, MEDAG, MEF2C, METRNL, MFAP3L, MFHAS1, MFN2, MFNG, MFSD1, MGAT1, MGST1, MGST3, MIB2, MICAL3, MIEF2, MIMS2, MLPH, MMP14, MMP2, MN1, MOB1A, MOB3A, MON1B, MPC1, MPEG1, MPP7, MPPED2, MR1, MRAS, MRC2, MROH8, MRPL16, MRPS7, MRS2, MS4A6A, MS4A7, MSR1, MSS51, MTA2, MTFR1L, MVB12A, MVP, MYADM, MYBPC1, MYBPC2, MYD88, MYH2, MYH7, MYH7B, MYL1, MYL11, MYL12A, MYL2, MYL3, MYL6B, MYLK2, MYLK3, MYO1F, MYO1G, MYO7A, MYO9B, MYOC, MYOM1, MYOM2, MYOT, MYOZ1, MYOZ3, MYPN, NABP1, NADK, NAGLU, NCF4, NCKAP1L, NCOA7, NDUFA1, NDUFA10, NDUFA13, NDUFA3, NDUFA5, NDUFA9, NDUFAB1, NDUFAF5, NDUFB10, NDUFB3, NDUFB4, NDUFB7, NDUFB8, NDUFC1, NDUFS1, NDUFS2, NDUFS4, NDUFS6, NDUFS7, NDUFS8, NDUFV1, NEB, NEGR1, NEK10, NEO1, NET1, NEU3, NFATC4, NFIX, NHERF1, NID1, NINL, NIPSNAP2, NIPSNAP3B, NKAIN1, NKAIN2, NLRX1, NME1, NMRK2, NNMT, NNT, NOS1, NOTCH2, NOVA1, NPHP1, NPHP4, NPR1, NQO1, NR1H3, NR3C2, NR4A1, NR4A3, NRAP, NREP, NRP1, NT5C2, NUDT6, NUDT8, NUMBL, NUPR1, NXPE3, ODF2, OLFML2A, OLFML2B, OS9, OSBPL3, OSBPL7, OSBPL8, OSTM1, OXNAD1, P2RY1, P2RY14, PABPC1, PADI2, PAG1, PAIP2B, PANX1, PAPSS2, PARP9, PARVA, PARVG, PATJ, PBX3, PC, PCBD2, PCCB, PCDH18, PCNX3, PCYOX1, PDE11A, PDE2A, PDE3B, PDE4B, PDE4DIP, PDE7B, PDGFB, PDHB, PDHX, PDIA3, PDIA4, PDK2, PDK4, PDLIM2, PDLIM5, PDP1, PDZRN3, PERM1, PFKFB1, PFKP, PFN1, PGD, PGM1, PHF11, PHF14, PHKB, PHKG1, PHLDA1, PHLDA3, PHYH, PI16, PID1, PIK3C2B, PIK3CD, PIK3R5, PIP4K2A, PKD1L1, PKIA, PKM, PLCB1, PLCB2, PLCD3, PLCD4, PLCE1, PLCL1, PLEKHA1, PLEKHA6, PLEKHH2, PLEKHH3, PLEKHM1, PLEKHO1, PLIN1, PLN, PLOD3, PLPP3, PLPP7, PLTP, PLVAP, PLXNA4, PLXNB1, PMM1, PNMA1, PNPLA4, POLB, POPDC2, POR, POSTN, PPARG, PPARGC1A, PPARGC1B, PPDPF, PPDPFL, PPIA, PPIB, PPL, PPM1J, PPM1K, PPP1R18, PPP1R3A, PPP1R3B, PPP1R3C, PPP2R3A, PPP3CB, PRDX2, PRDX3, PRELID1, PRELP, PRICKLE1, PRICKLE2, PRKAR1B, PRKAR2B, PRKCB, PRKCD, PRKCQ, PRKN, PRKX, PROCR, PROSER3, PROX1, PRPS2, PRSS23, PRUNE2, PSMB8, PSTPIP2, PTEN, PTGR2, PTP4A3, PTPA, PTPRC, PTPRF, PTPRG, PTPRJ, PYGB, PYGL, PYGM, QDPR, RAB11FIP5, RAB29, RAB35, RAB5C, RAB8B, RABGAP1L, RALB, RAP1B, RAPGEF3, RASD2, RASGRP3, RASL12, RAVER2, RBFOX2, RBL1, RBM20, RBM24, RCN1, RCSD1, RDH13, RECQL, REEP1, REEP2, RELB, REPS2, RETREG2, RETSAT, RFWD3, RGS10, RGS3, RHOB, RHOBTB1, RHOG, RILP, RILPL2, RNASE1, RNF123, RNF144B, RNF150, RNF19B, RNF213, RNF215, ROGDI, RPGR, RPL3, RPL3L, RPP14, RPS27L, RSPO3, RTN2, RTN4, RTTN, RUNX1, RXRG, RYR3, S100A13, S100A6, SAMD14, SAMD4A, SAMHD1, SAMM50, SAT1, SATB1, SBK1, SCAMP2, SCARF1, SCD, SCN2B, SCN3A, SCN4A, SCN4B, SCP2, SCRN3, SCUBE2, SDHA, SDHB, SDK1, SEC14L5, SEC23B, SEC31B, SEC61B, SELENOM, SELENOW, SELPLG, SEMA3B, SEMA6C, SEMA6D, SERPINA1, SERPING1, SF3B4, SFT2D2, SGCA, SGCD, SGCG, SGK1, SH3BGR, SH3BGRL2, SH3BP1, SH3BP4, SH3BP5, SH3GL1, SH3PXD2B, SHC1, SHISA2, SHTN1, SIGLEC1, SIRPA, SIRT2, SIRT3, SIRT7, SIVA1, SIX1, SLC16A1, SLC1A4, SLC1A5, SLC20A2, SLC24A1, SLC24A3, SLC25A1, SLC25A11, SLC25A12, SLC25A23, SLC25A25, SLC25A30, SLC25A34, SLC25A36, SLC25A4, SLC29A1, SLC2A11, SLC2A12, SLC2A5, SLC31A2, SLC35E4, SLC35F6, SLC36A2, SLC37A2, SLC37A3, SLC37A4, SLC38A1, SLC38A10, SLC39A11, SLC41A1, SLC4A4, SLC5A6, SLC6A8, SLC7A1, SLCO2B1, SLCO5A1, SLFN5, SLITRK4, SLN, SMAD7, SMAP2, SMARCD3, SMCO1, SMIM30, SMPX, SMTN, SMTNL1, SMYD1, SNRNP25, SOAT1, SOCS4, SOD2, SOX12, SOX7, SOX9, SP140L, SPAG7, SPATA6, SPI1, SPON2, SPRY4, SPRYD3, SPTLC1, SRC, SRL, SRPK3, SRPX2, STARD3, STAT1, STAT5A, STAT6, STAU2, STIMATE, STK10, STK17A, STK17B, STK4, STOX2, STX2, SUCLA2, SUOX, SYBU, SYK, SYN2, SYNE3, SYNGR1, SYNM, SYNPO2L, SYPL2, SYTL3, SYTL4, TANC2, TAP1, TARBP1, TBC1D16, TBC1D2B, TBL1X, TC2N, TCAIM, TCAP, TCEA3, TCF7L1, TCIRG1, TCTN2, TDP1, TENM1, TEPSIN, TET1, TET3, TFE3, TFPI, TFRC, TGFB2, TGFB3, TGFBR2, TGFBR3, TGIF1, THBD, THEMIS2, THSD4, THSD7A, THY1, TIAM1, TIMP1, TIMP4, TIPARP, TKT, TLCD2, TLE2, TLE5, TLN1, TLN2, TLR4, TMCC2, TMEM108, TMEM120B, TMEM131L, TMEM135, TMEM140, TMEM143, TMEM182, TMEM184A, TMEM214, TMEM38A, TMEM43, TMEM50A, TMEM52, TMEM67, TMTC4, TMX1, TNFRSF19, TNFRSF1A, TNKS2, TNNC1, TNNC2, TNNI1, TNNI2, TNNT1, TNNT3, TNS1, TNS2, TOB1, TOP1MT, TP53, TP53I13, TP53INP2, TPI1, TPM1, TPM2, TPM3, TPO, TPPP, TPRG1, TRAFD1, TRAK1, TRANK1, TRDN, TRIB1, TRIM11, TRIM26, TRIM38, TRIM4, TRIM55, TRIM56, TRIM63, TRIM7, TSC22D3, TSKU, TSPAN14, TSPOAP1, TSPYL1, TTC7A, TUBA1B, TUBA1C, TXLNB, TXN, TXNDC12, UBAP1L, UBE2D4, UCKL1, ULK4, UNC13B, UNC93B1, UQCR10, UQCRB, UQCRC1, UQCRC2, UQCRFS1, UQCRHL, USB1, USP2, USP3, USP6, USP6NL, VDAC1, VDAC3, VEGFA, VGLL2, VIPR2, VKORC1L1, VMP1, VPS4B, VSIG10, VSIG4, VWA7, VWA8, WASF2, WDFY2, WDR19, WDR62, WIPF1, WNK2, WSCD1, XBP1, XIRP2, XPO4, ZBTB42, ZDHHC11B, ZDHHC18, ZMIZ1, ZNF106, ZNF217, ZNF331, ZNF385A, ZNF418, ZNF441, ZNF516, ZNF519, ZNF668, ZNF710, ZNF76, ZNF765, ZNF780B, ZNF853, ZNFX1, ZSCAN31, ZSWIM4

Column: 42003_2024_6143_MOESM5_ESM.xlsx-LGMD_R12-genes
Genes (1091): AAMDC, ABCB4, ABHD11, ABHD18, ABR, ABRA, ACADM, ACADSB, ACAT1, ACE, ACHE, ACLY, ACOT11, ACOX2, ACSS2, ACTA1, ACTA2, ACTN2, ACTN3, ACTN4, ADAM19, ADAM22, ADAM23, ADAMTS17, ADAMTSL2, ADAMTSL3, ADAMTSL4, ADAMTSL5, ADCY1, ADCY2, ADH1B, ADHFE1, ADPGK, ADSS1, AEN, AFF3, AGL, AGMAT, AGPAT2, AGTR1, AIF1, AIFM2, AIG1, AKAP1, AKNA, AKR1C1, AKR1C3, ALDH1A1, ALDH2, ALDH5A1, ALDH6A1, ALDH7A1, ALDOA, ALKBH5, ALKBH7, ALPK2, AMOT, AMPD1, ANGPT1, ANK1, ANKH, ANKMY2, ANKRD33B, ANKRD39, ANKRD46, ANKRD9, ANO5, ANP32B, ANPEP, ANTXR2, ANXA2, ANXA3, AOC3, AOPEP, AOX1, AP5B1, APBA1, APCDD1, APLNR, APMAP, APOBEC2, APOD, APOO, AQP7, ARB2A, ARHGAP1, ARHGAP18, ARHGAP29, ARHGAP30, ARHGAP9, ARHGEF4, ARHGEF6, ARID5B, ARL2BP, ARRB2, ARRDC2, ARVCF, ASB14, ASB15, ASPA, ASPN, ASPNAT, ATAD2, ATP1A1, ATP1B4, ATP2A1, ATP2A2, ATP2B2, ATP5F1A, ATP5F1B, ATP5F1C, ATP5F1D, ATP5IF1, ATP5MC1, ATP5MC3, ATP5ME, ATP5MG, ATP5MJ, ATP5PB, ATP5PD, ATP5PF, ATP5PO, ATP8A1, ATP8B1, ATPAF1, AURKA, AZIN2, BANF1, BAZ1A, BCAM, BCAT1, BCL6B, BCR, BHLHE41, BICD1, BID, BIN2, BIN3, BMAL1, BMP1, BMP6, BNIP3L, BOLA3, BPHL, BRMS1, BTBD6, BTG2, BZW2, C10orf71, C15orf61, C1QA, C1QB, C1QC, C1R, C1S, C1orf198, C3orf18, CA3, CACNA1S, CACNA2D3, CALHM5, CALM3, CALML6, CAMK2A, CAMK2B, CAMK2G, CAPN3, CAPN5, CARD6, CARNS1, CASQ1, CASQ2, CAV1, CAV2, CAV3, CAVIN4, CBFA2T3, CC2D2A, CCDC106, CCDC137, CCDC141, CCDC69, CCDC80, CCN2, CCND1, CCND3, CD163, CD248, CD302, CD36, CD63, CDC25B, CDH13, CDH5, CDK18, CDK9, CDKN1A, CDKN2C, CDNF, CELF2, CEP85, CERCAM, CFAP46, CFAP58, CFD, CFL2, CHCHD10, CHLSN, CHPF, CHRNA1, CIROZ, CISD1, CITED4, CKB, CKM, CKMT2, CLASP2, CLCN1, CLCN5, CLEC3B, CLIC5, CLMP, CLYBL, CMBL, CMSS1, CNKSR1, CNN1, CNNM4, CNOT12, CNPY3, CNTFR, COL11A2, COL15A1, COL1A2, COL21A1, COL4A5, COL4A6, COL6A1, COLGALT2, COQ10A, COQ6, COQ7, COX4I1, COX5A, COX5B, COX6B1, COX6C, COX7A1, COX7B, COX7C, COX8A, COXFA4, CPAMD8, CPE, CPEB3, CPED1, CPM, CPTP, CRAT, CREB5, CRY2, CRYAB, CS, CSPG4, CSRP1, CSRP3, CST3, CTC1, CTDNEP1, CTNNA3, CTNNBIP1, CTSD, CTSH, CTSK, CTSS, CX3CL1, CXCL12, CYB5R5, CYBA, CYBC1, CYC1, CYCS, CYLD, CYP4B1, CYP4V2, CYP4X1, DBI, DBP, DCLRE1C, DCUN1D2, DDX39A, DECR1, DENND1B, DENND2A, DENND3, DEPP1, DGLUCY, DHRS7, DHRS7C, DIXDC1, DLAT, DLD, DMRT2, DMTN, DNAJA4, DNAJC1, DNAJC4, DOCK11, DOCK2, DOCK4, DOK5, DOP1B, DPF3, DPP9, DPT, DPYSL3, DRAM1, DSEL, DTNA, DUSP10, DUSP26, DUSP28, DYNC2H1, DYNC2I2, DYNLL2, DYRK1B, ECH1, ECHDC2, ECHS1, ECI1, ECI2, ECRG4, EDNRB, EFEMP2, EFR3B, EHBP1, EMC10, EMCN, EMILIN2, EML1, EML3, EMP1, EN1, ENDOD1, ENDOG, ENGASE, ENO3, EPDR1, EPHX2, ERICH1, ERRFI1, ESR1, ESRRG, ETFB, ETFDH, EVC2, EVL, EXOC6, EXT1, EXTL1, EYA1, EZR, F10, F13A1, FAAH, FABP4, FADS1, FADS2, FAM149A, FAM162A, FAM217B, FAM220A, FAM78A, FASN, FASTK, FBLN2, FBP2, FBXL22, FBXO3, FBXO32, FBXO40, FGD2, FH, FHL1, FHL2, FHOD1, FHOD3, FILIP1L, FITM1, FKBP3, FKBP5, FLNB, FLRT2, FN1, FN3K, FNDC5, FRAS1, FREM2, FRY, FRZB, FSD2, FXYD1, FYB1, FYCO1, G0S2, GAB1, GADD45A, GALNT15, GALNT16, GAPDH, GAREM2, GAS2, GAS7, GATM, GBP2, GGT5, GLRX, GLRX5, GLT1D1, GNAO1, GNG11, GNG7, GOT1, GOT2, GPD1L, GPI, GPR146, GPRASP2, GPT, GPT2, GPX3, GREB1L, GRIP2, GSTA4, GSTK1, GSTM2, GSTM4, GYPC, GYS1, H2BC12, HACD2, HADH, HCFC1R1, HCLS1, HDAC9, HERC1, HHATL, HIBADH, HIBCH, HIC1, HLTF, HMCN2, HMGCL, HMOX1, HOMER2, HOOK2, HSD17B11, HSDL2, HSPA1A, HSPA1B, HSPA2, HSPB6, HYAL1, IBTK, IDH2, IDI2, IFIT1, IGDCC4, IGF1, IGF2, IGFBP3, IGFBP7, IKZF1, IKZF2, IL11RA, IL16, IL17D, IL6R, INMT, IRAK1, IRAK4, IRF2BP2, IRS1, ISLR, ITGAM, ITGB1BP2, ITGB2, ITGB5, ITGB6, ITM2A, ITPK1, IVD, JAK2, JPH2, JUND, KALRN, KATNIP, KAZALD1, KBTBD12, KCNA5, KCNA7, KCND3, KCNJ12, KCNT1, KIF2A, KIF3B, KITLG, KLF12, KLF4, KLF5, KLHDC3, KLHL13, KLHL31, KLHL33, L2HGDH, LACC1, LAMB3, LAPTM4B, LAPTM5, LCP1, LDAF1, LDB3, LDHB, LDHD, LDLR, LDLRAD3, LGALS1, LGALSL, LGMN, LGR5, LIAS, LIMK1, LMCD1, LMOD1, LMOD2, LMOD3, LONRF2, LONRF3, LOXL2, LPL, LRP3, LRRC2, LRRC20, LRRC38, LRRC39, LSP1, LTBP4, LTBR, LUM, LYPLAL1, LYRM7, LYVE1, LYZ, MACROD1, MAGED1, MAGI1, MAMLD1, MAMSTR, MAN1A1, MAN1C1, MAN2B1, MAOB, MAP2K3, MAP2K6, MAP3K14, MAP3K6, MASP1, MB, MBNL3, MBOAT2, MBP, MCRIP2, MCU, MDFIC, MDH1, MDH2, MEF2C, MEOX1, MFAP3L, MFAP4, MFN2, MGST1, MGST3, MICAL3, MIEF2, MIMS1, MLLT3, MMP14, MMP15, MMP2, MN1, MPC1, MPP7, MPPED2, MRC2, MRPL16, MRPL41, MRPS7, MRS2, MS4A6A, MS4A7, MSR1, MSRB3, MSS51, MTFR1L, MX1, MYADM, MYBPC1, MYH10, MYH11, MYH2, MYH7, MYH7B, MYL1, MYL11, MYL12A, MYL2, MYL3, MYL6B, MYL9, MYLK2, MYLK3, MYO1F, MYOC, MYOM1, MYOM2, MYOT, MYOZ1, MYOZ2, MYOZ3, MZT2B, NABP1, NAGLU, NCKAP1L, NCOA7, NDUFA1, NDUFA10, NDUFA13, NDUFA3, NDUFA5, NDUFA8, NDUFA9, NDUFAB1, NDUFB1, NDUFB10, NDUFB2, NDUFB3, NDUFB4, NDUFB7, NDUFB8, NDUFC1, NDUFS1, NDUFS2, NDUFS4, NDUFS6, NDUFS7, NDUFS8, NDUFV1, NEB, NEK10, NEURL1, NFIX, NID1, NINL, NIPAL3, NIPSNAP2, NIPSNAP3B, NKAIN1, NKAIN2, NLGN2, NLRX1, NME4, NMRK2, NNMT, NNT, NOS1, NOSIP, NPHP1, NR3C2, NR4A1, NR4A3, NRAP, NREP, NRP1, NT5C2, NTN4, NUDT6, NUDT8, NUPR1, NXPE3, ODF2, OLFML1, OLFML2A, OLFML2B, OS9, OSBPL8, OSGIN2, OTUD1, OXNAD1, P2RY1, PABPC1, PAIP2B, PANX1, PARVG, PATJ, PBX3, PCBD2, PCCB, PCDH12, PCOLCE, PCSK6, PCYOX1, PDE3A, PDE3B, PDE4A, PDE4B, PDE4DIP, PDGFB, PDHA1, PDHB, PDK2, PDLIM2, PDLIM5, PDP1, PEBP1, PERM1, PFKFB1, PFKP, PFN1, PGD, PHF14, PHKG1, PHLDA1, PHYH, PI16, PIK3C2B, PIK3R5, PIP4K2A, PKIA, PKM, PLA2G12A, PLAC9, PLCB1, PLCD3, PLCL1, PLEKHM1, PLEKHO1, PLIN1, PLN, PLPP7, PLS3, PLTP, PLXNA4, PLXNC1, PMEPA1, PMF1, PMVK, PNMA1, PNPLA4, POSTN, PPARG, PPARGC1A, PPDPF, PPDPFL, PPL, PPM1J, PPM1K, PPP1R14A, PPP1R16A, PPP1R1A, PPP1R3A, PPP1R3B, PPP1R3C, PPP2R3A, PPP3CB, PRDX2, PRELP, PRICKLE1, PRKAR1B, PRKAR2B, PRKCD, PRKCQ, PRKG1, PROSER3, PROX1, PRRG1, PRSS23, PRUNE2, PSMB10, PSTPIP2, PTCD3, PTER, PTGER4, PTGR2, PTP4A3, PTPA, PUM3, PYGL, PYGM, PYROXD2, QDPR, QKI, RAB10, RAB8B, RAPGEF3, RAPH1, RASD2, RASGRP3, RASIP1, RASL12, RASSF3, RASSF9, RAVER2, RBFOX2, RBL1, RBM20, RBM24, RCAN2, RCSD1, RDH13, REEP1, REEP2, RELB, REPS2, RETREG2, RFTN1, RFX2, RGS3, RHOB, RHOG, RILP, RITA1, RNF144B, RNF150, RNF213, RNF34, ROGDI, RPGR, RPL3, RPL3L, RSPO3, RTL8C, RTN2, RTN4, RUNX1, RUNX2, RXRG, RYR3, S100A13, SAMD14, SAMD4A, SAMHD1, SAMM50, SAT1, SATB1, SATB2, SBK1, SCAMP2, SCARA3, SCD, SCN2B, SCN4B, SCP2, SCRN3, SCUBE2, SDHA, SDHB, SDHC, SDHD, SEC14L5, SEC31B, SELENOM, SELENOW, SEMA3B, SEMA3C, SEMA5A, SEMA6C, SEMA6D, SERPINB9, SERPING1, SFT2D2, SGCG, SH3BGR, SH3BP5, SH3KBP1, SH3PXD2B, SHMT1, SIRPA, SIRT2, SIRT3, SIRT5, SIRT7, SKA2, SLC16A1, SLC16A10, SLC16A7, SLC19A2, SLC1A5, SLC20A2, SLC25A1, SLC25A11, SLC25A12, SLC25A25, SLC25A30, SLC25A34, SLC25A36, SLC25A4, SLC25A40, SLC29A1, SLC2A11, SLC2A12, SLC2A4RG, SLC2A5, SLC36A2, SLC38A1, SLC38A10, SLC39A11, SLC41A1, SLC4A4, SLC4A7, SLC7A6, SLC8A1, SLC9A1, SLCO5A1, SLFN5, SLIT3, SLN, SMAD7, SMAP2, SMCO1, SMIM30, SMPDL3A, SMPX, SMTN, SMTNL1, SMYD1, SNRNP25, SOAT1, SOD2, SOX12, SOX9, SPAG7, SPATA6, SPI1, SPON2, SRGAP3, SRPK3, SRPX2, SSC5D, SSX2IP, ST3GAL3, ST3GAL6, STAT5A, STK17B, STOX2, STX2, SUCLA2, SUCLG1, SULF1, SUOX, SYK, SYN2, SYNM, SYNPO, SYNPO2L, SYTL2, SYTL4, TAGLN, TANC2, TAP1, TBC1D16, TC2N, TCAP, TCEA3, TECR, TENM1, TENM3, TENT5C, TEPSIN, TET1, TFPI, TGFB2, TGFBR2, TGFBR3, TGIF1, THBD, THSD4, TIMP4, TKT, TLCD2, TLE2, TLE5, TM4SF1, TMEM106A, TMEM108, TMEM131L, TMEM143, TMEM182, TMEM38A, TMEM43, TMEM52, TMEM70, TMTC4, TNC, TNFRSF19, TNFRSF1A, TNNC1, TNNC2, TNNI1, TNNI2, TNNT1, TNNT3, TOB1, TOMM40L, TOP1MT, TP53, TP53INP2, TPI1, TPM1, TPM2, TPM3, TPM4, TPPP3, TRAK1, TRIB1, TRIM56, TRIM63, TRIM69, TRIM7, TSKU, TSPAN33, TSPOAP1, TSPYL1, TSPYL2, TSPYL5, TTC3, TUBA1A, TUBA1B, TUBA1C, TWF2, TXLNB, TXN2, UBB, UBE2D4, UCKL1, ULK4, UNC93B1, UPF3B, UQCC5, UQCR10, UQCR11, UQCRB, UQCRC1, UQCRC2, UQCRFS1, UQCRHL, USP2, USP3, USP6, USP6NL, VASH1, VDAC1, VDAC3, VEGFA, VEGFB, VGLL2, VIPR2, VMP1, VSIG10, VSIG4, VWA7, VWA8, WDR62, WIPF3, WNT11, WSCD1, XIRP1, XPO4, ZBTB7B, ZDHHC11B, ZNF217, ZNF331, ZNF423, ZNF460, ZNF519, ZNF575, ZNF710, ZNF765, ZNF853, ZSCAN31, ZSWIM4

Column: 42003_2024_6143_MOESM5_ESM.xlsx-Titinopathy-genes
Genes (740): AAMDC, ABCB4, ABCC2, ABHD11, ABI3, ABI3BP, ABR, ACACB, ACE, ACHE, ACKR3, ACOT11, ACOX2, ACTA1, ACTA2, ACTB, ACTN2, ACTN4, ADA2, ADAM19, ADAM22, ADAM23, ADAMTS12, ADAMTSL2, ADAMTSL3, ADAMTSL4, ADAMTSL5, ADGRA2, ADH1B, AFF3, AGMAT, AGRN, AIG1, AK1, AKAP12, AKR1C1, AKR1C2, ALDH1A2, ALDH7A1, ALDOC, AMOT, AMPD1, ANGPT1, ANK1, ANKRD29, ANKRD36, ANKRD36B, ANKRD36C, ANPEP, ANXA1, AOC3, AOX1, APBA1, APBB2, APLNR, APOBEC2, APOBEC3C, APOE, APOL1, APOL6, AQP7, ARHGAP18, ARHGAP22, ARHGAP24, ARHGDIB, ARHGEF9, ARLN, ARRDC2, ARVCF, ASAP2, ASB14, ASPA, ASPN, ASPNAT, ATP1A1, ATP1B4, ATP2B2, ATP5ME, ATP8B1, AVPR1A, AZIN2, B2M, B3GALNT1, BCAM, BCL3, BCL6, BCL6B, BCR, BGN, BHLHE40, BICD1, BMAL1, BOC, BPHL, BST2, BTG2, BTN3A1, BTN3A2, BTN3A3, BZW2, C10orf71, CA3, CALHM5, CALML6, CAPN5, CARNS1, CASQ1, CAV1, CAV2, CAV3, CAVIN3, CAVIN4, CC2D2A, CCDC141, CCDC8, CCDC80, CCN1, CCN2, CCND1, CCND2, CD163, CD248, CD34, CD36, CD44, CD74, CDC42EP1, CDH23, CDH5, CDH6, CDK6, CDKN2C, CDON, CERCAM, CETN3, CFAP58, CFAP61, CFD, CHLSN, CHRDL1, CHRNA1, CILP, CIROZ, CITED4, CLCN1, CLDN5, CLEC3B, CLIP1, CLU, CMKLR1, CMTM3, CNN2, CNOT12, CNTFR, COBLL1, COL11A2, COL15A1, COL18A1, COL1A1, COL1A2, COL21A1, COL3A1, COL5A1, COL5A2, COL6A1, COL6A2, COLEC12, COLGALT2, COQ10A, COXFA4L2, CPAMD8, CPE, CPM, CPQ, CPXM2, CREB3L1, CREB5, CRIP2, CSF3R, CSPG4, CSRP1, CSRP3, CTNNBIP1, CTSH, CTSO, CX3CL1, CXCL12, CXCL14, CYB561, CYB5A, CYBA, CYLD, CYP4B1, DAAM1, DAAM2, DBI, DBP, DCHS1, DDAH2, DDR2, DENND2A, DENND3, DHCR24, DHRS1, DHRS7C, DIAPH1, DIXDC1, DKK3, DLC1, DLL1, DNAJA4, DNM1, DOC2B, DOCK10, DPP9, DPT, DTX1, DTX4, DUSP1, DUSP10, DYNC1I1, ECH1, ECM2, ECRG4, EDNRA, EFEMP2, EFR3B, EGLN1, EGLN2, EGR1, EHD2, EHHADH, ELOVL5, EMC10, EMCN, EMP1, EMP3, ENC1, ENPP1, EPB41L1, EPB41L2, ERRFI1, ESR1, ESRRG, ETFB, ETV1, EVL, EXT1, EXTL1, EYA1, F10, F13A1, FADS1, FADS2, FAM107B, FAM149A, FAP, FASN, FAT1, FBLN1, FBLN2, FBN1, FBP2, FBXL22, FBXO32, FBXO40, FGL2, FHL2, FITM1, FKBP5, FKBP9, FLNA, FLNB, FLRT2, FMOD, FN1, FRAS1, FREM1, FREM2, FSD2, FSTL1, FSTL3, FXYD6, GAL3ST4, GALNT15, GALNT16, GAS7, GASK1B, GATA3, GBP1, GBP3, GBP4, GGT7, GLCE, GLIPR2, GLIS2, GLRX, GLT8D2, GM2A, GNAO1, GNG11, GNG2, GNG7, GPAM, GPER1, GPNMB, GPT2, GPX3, GSTA4, HCFC1R1, HDAC9, HELZ2, HEPH, HFE, HGF, HIC1, HK2, HLA-B, HLA-C, HLA-DMA, HLA-DMB, HLA-DPA1, HLA-DPB1, HLA-DRA, HLA-DRB1, HLA-F, HLTF, HMCN1, HMCN2, HMGCLL1, HSPB6, HTRA1, ICAM1, ID2, IDH1, IER2, IFI27, IFI44L, IFIT1, IFIT2, IFIT3, IFT27, IGF2, IGFBP3, IGFBP7, IGSF3, IKZF2, IL11RA, IL17D, IL17RD, IL32, IL33, IL6R, INMT, IP6K3, IQSEC3, IRF1, IRF2BP2, ISLR, ITGB1BP2, ITGB6, ITIH5, ITM2A, ITM2C, ITPK1, JAK2, JAM2, JPH2, JUN, JUNB, JUND, KAZALD1, KBTBD12, KCNA5, KCND3, KCNJ11, KIAA1755, KITLG, KLF2, KLF4, KLHL13, KLHL31, KLHL33, LAMA4, LAMB3, LCP2, LDAF1, LDB3, LDHB, LDHD, LDLR, LFNG, LGALS1, LGALS3BP, LGALS9, LILRB5, LIMA1, LIMK1, LONRF3, LOXL1, LOXL2, LPL, LRRC20, LRRC38, LRRC39, LSP1, LTBP4, LUM, LY6E, MAGED1, MAGI1, MAMSTR, MAN1C1, MAOA, MAP3K13, MARVELD1, MASP1, MATN2, MB, MCAM, MDFIC, MDH1, MEOX1, MEOX2, MEST, MFAP4, MFAP5, MGMT, MGP, MGST3, MRC2, MSS51, MX1, MX2, MXRA8, MYADM, MYH10, MYH14, MYH7, MYH7B, MYL1, MYL11, MYL12A, MYL2, MYL3, MYL5, MYL6, MYL6B, MYL9, MYLK3, MYLK4, MYOF, MYOT, MYOZ1, MYOZ2, MYOZ3, MZT2A, NCALD, NDUFB7, NDUFC1, NDUFS7, NEDD4, NHSL1, NID2, NINL, NLRC5, NME4, NMRK2, NR4A1, NREP, NRP1, NRP2, NT5E, NTN4, NTRK2, NUDT6, NUPR1, OAF, OAS2, OAS3, ODF2, OLFML1, OLFML2B, OLFML3, OSBPL10, OSGIN2, OSR1, OTUD1, P2RY1, P3H3, PAIP2B, PAK1, PALM, PAPSS1, PCDH12, PCOLCE, PCSK6, PDE4B, PDE5A, PDGFB, PDGFRL, PDLIM2, PDLIM4, PDLIM7, PDP1, PEG10, PHGDH, PHKA1, PI16, PJA1, PKIA, PLA2R1, PLAC9, PLAGL1, PLAT, PLAU, PLBD1, PLCB1, PLEKHG1, PLEKHG2, PLEKHG5, PLK2, PLN, PLOD2, PLS3, PLXDC1, PLXNA4, PLXNC1, PMEPA1, PMVK, PODN, POGLUT3, PPDPF, PPL, PPM1J, PPP1R14A, PPP1R16A, PPP1R3A, PPP2R3A, PRDM5, PRICKLE1, PRKAR1B, PRKCD, PROX1, PRSS23, PRUNE2, PSD3, PSMB10, PSMB8, PSMB9, PTGDS, PTGER4, PTGFRN, PXYLP1, PYROXD2, QDPR, RAD51B, RAI14, RAMP2, RARRES2, RASIP1, RASL12, RASSF3, RASSF9, RCSD1, REEP1, RFTN1, RFX2, RGL1, RGS11, RGS3, RNASET2, RNF150, RNF157, ROBO3, RPGR, RRP12, RSAD2, RSPO3, RTL8C, RXRG, RYR3, SAMD9L, SBK1, SCARA3, SCN2B, SCRN2, SDC2, SDC3, SEC14L5, SEL1L3, SEMA3B, SEMA3C, SEMA5A, SEMA6C, SEMA6D, SERPINB1, SERPINB9, SERPINE2, SERPINH1, SFRP1, SH3BGRL3, SH3KBP1, SIRPA, SIRT7, SKA2, SLC15A3, SLC16A10, SLC16A7, SLC22A5, SLC25A1, SLC25A11, SLC25A25, SLC25A34, SLC25A4, SLC2A3, SLC2A4RG, SLC2A5, SLC38A1, SLC47A1, SLC4A4, SLC4A7, SLC7A6, SLC8A1, SLC9A1, SLCO5A1, SLIT3, SLITRK4, SLN, SMAD6, SMAD7, SMCO1, SMOC2, SMPX, SNCG, SOD2, SOD3, SOX17, SOX9, SPARC, SPEF2, SPOCK1, SPON2, SPRY4, SRGAP3, SRGN, SRPK3, SSC5D, ST8SIA4, STAMBPL1, STMN3, STOX2, SULF1, SYN2, SYNE1, SYTL2, TAGLN, TAGLN2, TBC1D9, TCAP, TCEAL8, TET1, TGFB1I1, TGFB2, THBD, THBS4, THSD4, THY1, TIMP4, TKT, TM4SF1, TMC6, TMEM108, TMEM144, TMEM182, TMEM37, TMEM9, TMSB10, TMSB4X, TNC, TNFRSF19, TNFRSF25, TNNC1, TNNC2, TNNI1, TNNI2, TNNT1, TNNT3, TNXB, TOP1MT, TP53INP2, TPI1, TPM1, TPM4, TPPP3, TRAF5, TRERF1, TRIB1, TRIM22, TRIM63, TRIM69, TRIM7, TRPM2, TRPV2, TSPAN33, TSPAN9, TTC3, TUBA1A, TUBA1C, TUBB6, UBA7, UBE2L6, USP6NL, VASH1, VASN, VDAC3, VEGFB, VEGFC, VGLL2, VSIG4, VSTM4, WDR62, WLS, WNT11, WTIP, XAF1, XIRP1, XPO4, XXYLT1, ZBED3, ZBTB20, ZFP36, ZNF135, ZNF331, ZNF568, ZNF575, ZNF618, ZNF710, ZSCAN18, ZSWIM4
